Paper: PMC8345356
Gene lists read by software from the paper's tables and supplementary files (Rummagene). Names were converted to human gene symbols, whatever the organism studied; row order is not kept.

Column: cancers-13-03838.nxml--Sample_No
Caption: the LTB. Control subjects were diagnosed as being cancer-free and having diverse histopathological lesions (**Table 1**)  Histopathology and demographics of benign subjectsC1C2C3C4C5C6C7C8C9C10C11C12C13C14C15C16C17C18C19C20
Genes (11): C6, C12orf57, C7, BBS9, SUPT20H, C9, C5, C3, PLAC8, C2, C4A
